Gene lists read by software from the paper's tables and supplementary files (Rummagene). Names were converted to human gene symbols, whatever the organism studied; row order is not kept.

Genes (2083): A2M, A4GALT, AADAT, ABCB10, ABCC1, ABHD2, ABHD4, ABL1, ABTB2, ACAD11, ACADL, ACAN, ACBD4, ACCS, ACKR3, ACKR4, ACTA2, ACTB, ACTG1, ACTN1, ACTN4, ACTR10, ACTR3, ACVR1, ADAM33, ADAM9, ADAMTS1, ADAMTS10, ADAMTS6, ADAMTS7, ADAMTS8, ADAMTSL1, ADAMTSL3, ADAMTSL4, ADAMTSL5, ADARB1, ADCY5, ADCY6, ADCY9, ADD1, ADGRE5, ADH1B, ADH5, ADI1, ADIRF, ADPRH, ADRA1B, ADRA1D, ADRA2C, ADSS1, AEBP1, AEBP2, AFAP1, AFF4, AGA, AHDC1, AHNAK, AIDA, AIG1, AIMP1, AIP, AKAP1, AKAP6, AKIP1, AKT1, AKT3, ALCAM, ALDH1B1, ALG12, ALPK3, AMIGO2, ANGPT1, ANKH, ANKRD37, ANKRD44, ANKRD6, ANO1, ANO10, ANO6, ANTXR1, ANXA11, ANXA4, ANXA5, ANXA6, ANXA7, AOC3, AOPEP, AP1M1, AP3S1, APBB2, APCDD1L, APLP2, APP, AQP1, ARCN1, ARF1, ARF4, ARFGAP3, ARHGAP1, ARHGAP10, ARHGAP22, ARHGAP24, ARHGDIA, ARHGEF10, ARHGEF10L, ARHGEF17, ARHGEF2, ARHGEF25, ARHGEF26, ARHGEF28, ARHGEF39, ARID5A, ARID5B, ARL1, ARL2, ARL5A, ARL6IP4, ARL6IP5, ARLN, ARMC10, ARMC9, ARMH4, ARNT, ARPC1B, ARPC2, ARPC4, ARSA, ARSB, ARSJ, ARSK, ART4, ARVCF, ASAP2, ASB1, ASPN, ATF3, ATF4, ATF6, ATF7, ATG12, ATG14, ATL3, ATOH8, ATOSB, ATP10A, ATP10D, ATP13A3, ATP1B3, ATP6V0E1, ATP8B1, ATP8B2, ATRAID, ATRNL1, AUTS2, AVEN, AXL, B3GALNT2, B3GALT4, B3GNT9, B4GALT4, BACE2, BAG2, BAMBI, BANF1, BBX, BCAM, BCAP29, BCAR1, BCAS3, BCL2L1, BCL7B, BCL7C, BCL9L, BDH2, BDNF, BEND5, BET1L, BFSP1, BHLHE40, BLID, BLOC1S5, BLTP3B, BLVRA, BLZF1, BMI1, BMP1, BMP4, BMPR1A, BMPR1B, BMPR2, BNIP2, BORCS5, BPNT2, BRD4, BRD7, BRI3, BRK1, BTBD19, BTC, BTN2A1, BZW1, C11orf24, C11orf58, C11orf68, C11orf96, C12orf57, C12orf75, C1QTNF1, C1QTNF2, C1QTNF5, C1QTNF7, C1QTNF8, C1R, C1RL, C1S, C1orf198, C1orf54, C3AR1, C5orf24, C5orf46, C6orf89, C8orf34, C8orf48, C8orf58, C9orf85, CAB39, CABIN1, CACNA1C, CALCOCO1, CALD1, CALHM2, CALHM5, CALU, CAMK2G, CAMSAP2, CANX, CAP1, CAPN2, CAPNS1, CAPZA2, CAPZB, CARD19, CARMIL1, CARTPT, CATSPERB, CAV2, CAVIN1, CAVIN3, CBX1, CBX7, CC2D2A, CCDC102A, CCDC107, CCDC14, CCDC146, CCDC190, CCDC3, CCDC50, CCDC6, CCDC8, CCDC9, CCN1, CCN2, CCN3, CCN5, CCND1, CCND2, CCNDBP1, CCNI, CCNYL1, CCPG1, CD14, CD151, CD160, CD163, CD164, CD200, CD209, CD276, CD28, CD302, CD44, CD55, CD58, CD59, CD63, CD68, CD81, CD9, CDC14B, CDC42EP1, CDC42EP3, CDC42EP5, CDC42SE1, CDC50A, CDC50B, CDC73, CDH11, CDH13, CDIPT, CDK15, CDK2AP2, CDK5RAP2, CDKN1A, CDO1, CDR2, CDS2, CES1, CFAP97, CFH, CFL1, CGGBP1, CHD1L, CHML, CHMP2B, CHMP3, CHMP4B, CHMP4C, CHPF, CHPF2, CHRAC1, CHRFAM7A, CHRNA7, CHST11, CHST14, CHST3, CHSY1, CHSY3, CHURC1, CKAP4, CLCC1, CLCF1, CLEC18A, CLEC3A, CLEC5A, CLIC1, CLIC4, CLMP, CLN5, CLU, CMKLR1, CMPK1, CNIH4, CNKSR3, CNN1, CNN2, CNN3, CNNM2, CNPY4, CNTN3, CNTN4, COG5, COL13A1, COL14A1, COL16A1, COL18A1, COL1A2, COL21A1, COL3A1, COL4A1, COL4A2, COL4A3, COL4A4, COL5A1, COL5A2, COL6A1, COL6A2, COL8A1, COL8A2, COLGALT1, COLQ, COMMD1, COMMD6, COMMD8, COMP, COMT, COPA, COPB2, COPG1, COPRS, COPZ2, COQ10B, CORO1B, CORO1C, COXFA4L2, CP, CPE, CPED1, CPNE1, CPNE3, CPPED1, CPQ, CPT1A, CPXM2, CREB1, CREB3, CREB3L2, CREBRF, CREG1, CRELD1, CRIM1, CRIP1, CRIP2, CRISPLD1, CRLF1, CRTAC1, CRTAP, CRTC3, CRY1, CRYBA1, CRYBB3, CRYZL1, CSDC2, CSGALNACT2, CSPG4, CSRNP1, CSRP1, CSRP2, CSTF2T, CTBP2, CTBS, CTDSP1, CTDSP2, CTDSPL, CTF1, CTHRC1, CTIF, CTNNA1, CTPS1, CTSD, CTSF, CTSO, CTSZ, CTTN, CTTNBP2NL, CUX1, CX3CL1, CXCL12, CYB5R3, CYBRD1, CYP20A1, CYP2R1, CYP2U1, CYP4F11, CYP4X1, CYS1, CYTH3, CYTL1, CZIB, DAAM1, DACT1, DACT3, DAD1, DAG1, DAP, DAPK3, DAXX, DAZAP2, DBN1, DCHS1, DCTN6, DCUN1D3, DCUN1D4, DDAH2, DDB2, DDOST, DDR2, DDX24, DDX5, DDX50, DEPP1, DESI2, DGUOK, DHX35, DIAPH3, DIDO1, DIP2C, DIPK2A, DIXDC1, DKK3, DLGAP4, DMP1, DMPK, DMWD, DNAJB14, DNAJB4, DNAJB5, DNAJB6, DNAJB9, DNAJC10, DNAJC13, DNAJC3, DNASE2, DOCK10, DOCK5, DOCK7, DOK4, DOK5, DOK7, DORIP1, DPYSL3, DSEL, DSPP, DSTN, DUSP1, DUSP19, DUSP26, DUSP3, DUSP7, DUT, DUXA, DYM, DYNC1I2, DYNLRB1, DYNLT4, DZIP1L, E2F3, EBF1, ECM2, ECRG4, EDEM3, EDIL3, EEF1AKMT3, EEIG2, EFCAB13, EFCAB14, EFEMP1, EFEMP2, EFHD1, EFNA5, EFNB2, EFS, EGR1, EGR3, EHBP1L1, EHD2, EHD3, EHD4, EID1, EIF4G2, EIF5A2, ELF2, ELL2, ELN, EMC10, EMC7, EMILIN1, EML3, EMP2, EMP3, EMSY, ENAH, ENDOD1, ENG, ENO1, ENPP1, ENPP4, ENTPD1, EOGT, EPAS1, EPDR1, EPS8, ERBB2, ERBB4, ERC1, ERCC1, ERCC6, ERF, ERG, ERGIC1, ERGIC2, ERLEC1, ERP44, ERRFI1, ESD, ESYT1, ESYT2, ETAA1, ETS2, ETV6, ETV7, EVA1B, EVA1C, EVC, EVC2, EVI5, EXT1, EXT2, EXTL2, F13A1, F2R, FAAP20, FADS3, FAM114A1, FAM120AOS, FAM13B, FAM177A1, FAM180A, FAM185A, FAM20B, FAM20C, FAM219B, FAM50B, FAM89B, FAP, FAT1, FAT3, FAT4, FAU, FBH1, FBLIM1, FBLN5, FBLN7, FBN1, FBXL12, FBXL2, FBXL22, FBXL3, FBXL7, FBXO17, FBXO42, FBXO8, FCF1, FCHSD1, FCHSD2, FEM1B, FERMT2, FGF14, FGF2, FGFR1, FGFRL1, FGL2, FHIP2A, FHIP2B, FHL5, FIBIN, FIG4, FIGN, FILIP1, FILIP1L, FKBP10, FKBP14, FKBP7, FKBP9, FMO2, FMO4, FMOD, FN1, FNDC3A, FNDC3B, FNIP2, FOLR2, FOS, FOSL2, FOXC1, FOXC2, FOXD2, FOXJ2, FOXL1, FOXN3, FOXP1, FOXP4, FOXS1, FPR3, FREM1, FRG1, FRK, FRY, FRYL, FRZB, FSTL1, FSTL3, FTL, FUCA1, FUT4, FXYD1, FXYD5, FYCO1, FZD1, FZD2, FZD6, FZD8, GAA, GAB1, GAB2, GABRR1, GABRR2, GADD45A, GADD45B, GAL3ST4, GALNT10, GALNT18, GALNT2, GANAB, GANC, GAREM1, GARRE1, GAS6, GASK1B, GATA6, GBA1, GBP2, GBP3, GCNT2, GDF6, GDF7, GEM, GFPT1, GGT5, GHDC, GINM1, GJA1, GJA4, GK5, GLG1, GLIPR1, GLIS2, GLIS3, GLS, GLT8D2, GMCL1, GMDS, GMPPA, GNAI2, GNB2, GNB4, GNG10, GNG12, GNG5, GNG8, GNPNAT1, GNRH1, GNS, GOLGA2, GOLGA3, GOLGA8H, GOLGA8K, GOLGA8N, GOLGA8R, GOLIM4, GOLM2, GOLT1B, GORASP2, GPAA1, GPC6, GPLD1, GPN3, GPNMB, GPR107, GPR161, GPR176, GPR20, GPR21, GPRC5C, GPX7, GPX8, GREB1L, GRIK5, GRK5, GSG1L, GSN, GSTO1, GSTP1, GTF2A1, GUCY1A1, GUK1, GULP1, GXYLT2, GYPC, GYPE, H2AJ, HAAO, HABP4, HACD1, HAND2, HAPLN1, HAPLN3, HAPSTR1, HCFC1R1, HDAC5, HDAC7, HDAC9, HEBP1, HECA, HECTD2, HEMK2, HES4, HEXA, HEXB, HEXIM1, HEY2, HEYL, HFE, HGF, HGS, HIBCH, HIKESHI, HIP1, HIVEP2, HK1, HM13, HMCN1, HMG20B, HMGN4, HNMT, HNRNPA0, HNRNPLL, HOXA2, HOXA3, HOXA4, HOXB2, HOXB4, HPS1, HPS3, HPS5, HPSE2, HRCT1, HRH1, HS1BP3, HS3ST2, HSD17B12, HSP90B1, HSPA5, HSPB1, HSPB2, HSPB7, HSPG2, HTR1B, HTR7, HTRA1, HTRA2, HYCC1, HYI, HYKK, IAH1, ICMT, ID2, ID3, ID4, IER2, IER5, IER5L, IFFO1, IFITM10, IFITM3, IFRD1, IFT43, IFT52, IFT81, IGF1R, IGFBP2, IGFBP3, IGFBP5, IGFBP6, IGFBP7, IGFBPL1, IGHMBP2, IGSF9B, IL11RA, IL15, IL17B, IL31RA, IL33, IL4, ILK, IMMP2L, INAFM1, INHBA, INKA1, INMT, INO80E, INPP5A, INPP5B, INSIG2, INSL4, INTS12, INTS3, IPO7, IPO8, IPO9, IQGAP1, IRAG1, IRF2BP2, IRS2, ISCU, ISLR, ISM1, ISYNA1, ITFG1, ITGA1, ITGA10, ITGA11, ITGA3, ITGA5, ITGA7, ITGA8, ITGA9, ITGAV, ITGB1, ITGB3, ITGB5, ITGBL1, ITM2B, ITPR1, ITPRIP, ITPRIPL2, IZUMO1R, JAG1, JAK2, JAM3, JCAD, JMJD8, JPH2, JRKL, JUNB, JUND, KALRN, KANK1, KANK2, KANSL1L, KAZALD1, KCNA5, KCNE4, KCNK15, KCNK17, KCNK6, KCNMA1, KCNMB1, KCNQ4, KCNS3, KCNT2, KCTD10, KCTD20, KCTD9, KDELR1, KDELR2, KDELR3, KDSR, KIAA1671, KIAA1755, KIAA2013, KIF13A, KIF7, KIRREL1, KLF12, KLF15, KLF2, KLF6, KLF9, KLHL20, KLHL21, KLHL26, KLHL42, KMT2A, KMT5A, KRTCAP2, KXD1, L3HYPDH, L3MBTL3, LAMA5, LAMB2, LAMP1, LAPTM4A, LARP6, LAT, LATS2, LAYN, LBH, LCAT, LDAF1, LDHA, LDLRAD2, LDLRAD4, LEFTY2, LENG1, LENG8, LEPROT, LGALS1, LGMN, LGR6, LHFPL2, LHFPL6, LIMCH1, LIMS1, LIMS2, LIMS3, LITAF, LMCD1, LMNA, LMOD1, LNP1, LOXL1, LOXL3, LOXL4, LPP, LRCH1, LRCH3, LRFN3, LRIG1, LRMDA, LRP1, LRP10, LRP5, LRP6, LRPAP1, LRRC17, LRRC3, LRRC32, LRRC8A, LRRFIP1, LRRFIP2, LSM1, LTBP1, LTBP2, LTBP3, LTBP4, LUC7L2, LURAP1, LURAP1L, LY96, LZTR1, LZTS2, MACF1, MAF1, MAFF, MAFK, MAML2, MAN1A2, MAN2A1, MAN2B1, MAN2B2, MANBA, MANBAL, MANF, MANSC1, MAP1B, MAP3K2, MAP3K3, MAP3K5, MAP3K7CL, MAP3K8, MAPK1IP1L, MAPK7, MAPRE1, MARVELD1, MBNL1, MBTPS1, MCAM, MCFD2, MCL1, MCRIP1, MDP1, MECOM, MED15, MED21, MED22, MED27, MED30, MEDAG, MEF2A, MEF2C, MEF2D, MEGF6, MERTK, METAP1, METAP2, METRNL, METTL24, METTL25, METTL5, MFAP2, MFAP4, MFGE8, MFHAS1, MFSD1, MFSD11, MGP, MGST3, MIB1, MICA, MICAL1, MICAL2, MIER1, MIF4GD, MINDY2, MINDY3, MINDY4, MIPOL1, MKX, MMP14, MMP16, MMP19, MMP23B, MN1, MNAT1, MOB2, MOB3C, MOCS1, MON2, MORC2, MORF4L1, MPDZ, MPG, MPP7, MPPED2, MPRIP, MPZL1, MR1, MRAP2, MRC2, MRFAP1, MRGPRF, MRPL32, MRPL33, MRPL49, MRPS6, MRTFA, MS4A4A, MSC, MSR1, MSRB3, MTDH, MTHFD1L, MTHFD2, MTMR11, MTMR2, MTMR6, MTRF1L, MTUS2, MUS81, MVB12A, MXD4, MXI1, MXRA7, MXRA8, MYADM, MYBL1, MYDGF, MYEF2, MYH10, MYH11, MYH9, MYL12B, MYL6, MYL9, MYLIP, MYLK, MYO1B, MYO1C, MYO1D, MYO1E, MYO9B, MYOCD, MYOF, NAALADL2, NAB1, NAB2, NAGA, NAGLU, NALCN, NAV1, NAV2, NBEAL1, NBR1, NCKAP1, NCKIPSD, NCOA3, NCOR1, NDEL1, NDUFAF2, NEDD9, NEK7, NENF, NEO1, NET1, NEXN, NFATC1, NFATC4, NFIA, NFIB, NFIX, NFYB, NGF, NIBAN1, NINJ1, NINL, NIPSNAP3A, NIPSNAP3B, NKD1, NMD3, NME3, NME4, NME7, NNMT, NOL7, NOMO3, NOP10, NOTCH2, NOTCH3, NOX4, NPC2, NPHP3, NPNT, NPR1, NPR2, NPR3, NPTN, NPTX2, NPY1R, NPY5R, NR1H2, NR4A1, NRBP1, NRM, NSMCE1, NSMF, NSRP1, NSUN7, NT5C2, NT5DC1, NT5DC3, NT5E, NTF3, NTN1, NTN4, NTRK3, NUB1, NUCB1, NUCB2, NUDT4, NUMBL, NUTF2, NXF1, NXNL2, NXPH3, NXT1, OAT, OCA2, OGN, OLFML1, OLFML2B, OMD, OPN1SW, OR52B6, OR5B2, OR5K2, ORMDL2, OS9, OSBPL10, OSBPL5, OSBPL9, OSMR, OSR1, OST4, OSTM1, OTULIN, P2RY6, P3H1, P3H4, P4HA2, P4HA3, PABIR1, PABPC4L, PACS1, PACSIN2, PALLD, PAM, PANK2, PANX1, PARD3B, PARM1, PARVA, PAWR, PBXIP1, PCBP1, PCDH10, PCDH7, PCED1B, PCGF5, PCNP, PCOLCE2, PCSK5, PCSK7, PCYOX1, PDAP1, PDCD6IP, PDCL, PDE1A, PDE3A, PDE5A, PDE8B, PDGFA, PDGFC, PDGFD, PDGFRA, PDGFRB, PDIA3, PDLIM1, PDLIM2, PDLIM3, PDLIM4, PDLIM5, PDLIM7, PDZRN3, PEF1, PELO, PFKP, PFN1, PGF, PGR, PHC2, PHETA2, PHF1, PHF10, PHF11, PHF13, PHF19, PHLDA2, PHLDB2, PHTF2, PIAS3, PICALM, PID1, PIGB, PIGK, PIGT, PIK3CA, PIP4K2C, PIP4P2, PITPNB, PITRM1, PIWIL4, PJA2, PKD1, PKD2, PKDCC, PKIG, PLA2R1, PLAC9, PLAGL1, PLAT, PLBD2, PLCD1, PLCD3, PLCE1, PLCL1, PLD3, PLD5, PLEC, PLEKHA3, PLEKHG2, PLEKHG3, PLEKHH3, PLK3, PLN, PLOD1, PLOD2, PLPBP, PLPP1, PLSCR3, PLSCR4, PLTP, PLXDC2, PLXNA1, PLXNA4, PLXNB1, PLXNB2, PM20D2, PMEPA1, PNRC2, PODNL1, POFUT1, POFUT2, POFUT4, POGLUT2, POGLUT3, POLD4, POLE4, POLK, POLM, POLR1E, POLR2C, POLR2K, POLR2M, POSTN, POU4F1, POU4F3, POU6F2, PPDPF, PPFIBP1, PPIB, PPIC, PPIP5K2, PPM1M, PPP1CB, PPP1R12A, PPP1R12B, PPP1R13L, PPP1R14A, PPP1R14B, PPP1R15A, PPP1R18, PPP1R3B, PPP1R3C, PPP1R3G, PPT1, PRDM11, PRDM16, PRDM5, PRDM6, PRELP, PRKAA1, PRKD1, PRKG1, PRKRA, PRMT2, PROCR, PROS1, PRPF40B, PRR16, PRRC1, PRRC2C, PRRX1, PRRX2, PRSS23, PRSS35, PRSS53, PRUNE2, PRXL2C, PSAP, PSKH1, PSMA1, PSMB1, PSMB4, PSMD9, PSMG2, PTCHD4, PTGER3, PTGIR, PTGIS, PTHLH, PTMA, PTMS, PTPN1, PTPN21, PTPRG, PTPRO, PTTG1IP, PTTG2, PURA, PVR, PXDC1, PXDN, PXYLP1, QSOX1, RAB11B, RAB11FIP3, RAB11FIP5, RAB13, RAB1A, RAB1B, RAB20, RAB21, RAB23, RAB27A, RAB29, RAB31, RAB32, RAB33B, RAB34, RAB3GAP1, RAB43, RAB5C, RABAC1, RABGAP1, RAI14, RALY, RAMP1, RANBP9, RAP1A, RAP1B, RAPH1, RARA, RASL11A, RASL12, RASSF3, RASSF8, RASSF9, RAVER2, RBBP9, RBFOX2, RBL2, RBM20, RBM27, RBM42, RBM7, RBMS1, RBMS3, RBMXL1, RBPMS, RCAN2, RCN2, RCN3, RCOR2, RDH14, RECQL, REEP3, RELA, REM1, RERG, REXO2, RFTN1, RFX5, RGP1, RGS17, RGS3, RGS5, RHBDF1, RHOA, RHOB, RHOC, RHOD, RHOU, RILPL1, RILPL2, RIMKLB, RIN3, RIPK4, RIPOR1, RIT1, RNASE4, RNASEH2C, RNF11, RNF121, RNF180, RNF181, RNF185, RNF19A, RNF216, RNF217, RNF24, RNF26, RNF38, RNF7, RNH1, ROCK1, ROCK2, ROM1, ROMO1, ROR1, RPL15, RPL36AL, RPLP1, RPN2, RPS23, RPS27L, RRAGA, RRAS, RSF1, RSL24D1, RSU1, RTEL1, RUSC1, RUSC2, RWDD1, RWDD2B, S100A4, S100A6, S1PR3, SACS, SAMD4A, SAP30, SARM1, SAV1, SBDS, SBSPON, SCARA3, SCARB2, SCARF2, SCMH1, SCPEP1, SCRG1, SCUBE3, SCYL1, SDC2, SDF4, SDK1, SEC13, SEC23A, SEC24D, SEC31A, SEC61A1, SEC61B, SEC61G, SEL1L, SELENOM, SELENOS, SEMA3D, SENP6, SEPTIN10, SEPTIN2, SERAC1, SERF2, SERGEF, SERINC3, SERPINB8, SERPINE1, SERPING1, SERPINH1, SERTAD1, SERTAD2, SERTAD3, SERTAD4, SESTD1, SETBP1, SETD1B, SETD7, SETMAR, SF3B2, SF3B4, SFRP1, SFRP2, SFRP4, SFT2D2, SFXN3, SGCA, SGCB, SGCD, SGCE, SGIP1, SH3BGR, SH3BGRL3, SH3RF3, SHB, SHC1, SHC4, SHISA3, SHISA4, SHISA5, SHROOM3, SIGLEC15, SIGMAR1, SIL1, SIVA1, SIX5, SKI, SKIL, SKP1, SLAIN2, SLAMF8, SLC12A4, SLC12A6, SLC14A1, SLC15A4, SLC16A4, SLC16A8, SLC17A5, SLC20A2, SLC22A3, SLC24A3, SLC24A4, SLC25A32, SLC26A6, SLC27A3, SLC29A1, SLC2A4RG, SLC35D1, SLC35F2, SLC37A3, SLC38A10, SLC39A1, SLC39A13, SLC39A14, SLC39A6, SLC39A7, SLC41A2, SLC41A3, SLC44A2, SLC45A1, SLC4A2, SLC4A7, SLC66A3, SLC71A2, SLC9D1, SLFN11, SLFN12, SLIT3, SLMAP, SMAD6, SMAD7, SMAD9, SMARCD3, SMIM12, SMIM14, SMIM7, SMNDC1, SMOC2, SMPD1, SMTN, SMURF1, SNAI1, SNAP23, SNAPC3, SNED1, SNRNP35, SNRPA, SNX17, SNX18, SNX2, SNX21, SNX25, SNX33, SNX7, SNX9, SOAT2, SOD3, SON, SORBS1, SORBS2, SORBS3, SORT1, SOS1, SOST, SP100, SPARC, SPARCL1, SPDYA, SPECC1, SPEG, SPEN, SPINT2, SPNS1, SPOP, SPOPL, SPRED2, SPRED3, SPRY4, SPRYD3, SPSB1, SQSTM1, SRC, SRF, SRP14, SRPRA, SS18, SSB, SSPN, SSR1, SSTR5, ST6GAL1, ST6GAL2, ST6GALNAC4, ST6GALNAC6, ST7, STAB1, STAC, STAC2, STAM2, STAT3, STAT6, STAU1, STIMATE, STING1, STK17A, STK3, STK32A, STK38L, STK40, STN1, STT3A, STT3B, STX7, STX8, STXBP4, SUGCT, SULF1, SUMF1, SUMF2, SUMO4, SUN2, SUSD5, SVIL, SYDE1, SYF2, SYNC, SYNE1, SYNPO, SZRD1, TAF5L, TAGLN, TAGLN2, TANC1, TANGO2, TANGO6, TASP1, TAX1BP3, TBC1D1, TBC1D10A, TBX18, TBX19, TBX2, TBXA2R, TC2N, TCF7L1, TCF7L2, TCP11L1, TCTN3, TEAD3, TENT4A, TENT4B, TENT5A, TENT5B, TEP1, TERF1, TES, TESK1, TGFB1, TGFB1I1, TGFB2, TGFB3, TGFBR1, TGFBR2, TGM2, TGOLN2, THAP11, THBD, THBS2, THBS3, THOC5, THOC6, THRB, THSD4, THSD7B, THUMPD2, TICAM1, TICAM2, TIMM10B, TIMP2, TINAGL1, TINF2, TIPE3, TJP2, TLE1, TLN1, TLN2, TM2D1, TM4SF1, TM7SF3, TM9SF2, TM9SF3, TMBIM1, TMBIM4, TMCO4, TMED10, TMED2, TMED4, TMED7, TMED9, TMEM106A, TMEM106C, TMEM109, TMEM127, TMEM135, TMEM14A, TMEM14C, TMEM165, TMEM184B, TMEM200B, TMEM204, TMEM214, TMEM237, TMEM242, TMEM248, TMEM25, TMEM263, TMEM35B, TMEM39B, TMEM43, TMEM59, TMEM61, TMEM87A, TMEM87B, TMEM8B, TMEM98, TMTC1, TNC, TNFRSF11B, TNFRSF12A, TNFRSF1A, TNFSF12, TNFSF13, TNRC18, TNRC6A, TNRC6C, TNS1, TNS2, TNS3, TOM1L1, TOR1AIP1, TOR1B, TOR4A, TOX2, TP53BP2, TPD52L2, TPGS1, TPH1, TPK1, TPM2, TPM4, TRABD2B, TRADD, TRAF1, TRAF5, TRAF6, TRANK1, TRDMT1, TRIM38, TRIM4, TRIM47, TRIM5, TRIM56, TRIM8, TRIO, TRIP10, TRIP4, TRIP6, TRMT11, TRMT112, TRPC1, TRPC4, TSC22D2, TSPAN2, TSPAN31, TTBK2, TTC14, TTC28, TTC39B, TTLL11, TTLL7, TUBA1C, TUBB6, TUSC1, TVP23B, TVP23C, TWSG1, TXLNA, TXNDC15, TXNDC16, TXNDC5, TXNDC9, TXNRD1, TYW3, UACA, UBA2, UBC, UBE2E2, UBE2F, UBE2H, UBE2I, UBE2Q2, UBE2Z, UBP1, UBR4, UFC1, UFSP2, UGDH, UGGT1, UGGT2, UNC13B, UNC45A, UNC50, UNC5C, URB1, USP20, USP35, UST, UTP14C, VAMP3, VAMP4, VASN, VASP, VCAM1, VCAN, VCL, VEGFB, VENTX, VEZT, VGLL4, VIM, VIPR2, VKORC1, VMA22, VMO1, VOPP1, VPS13A, VPS13B, VPS29, VPS37C, VSTM4, VWA5A, WASF2, WASL, WDFY1, WDPCP, WDR1, WDR19, WDR41, WEE1, WFDC1, WFS1, WIPF1, WIZ, WSB1, WTIP, WWC2, WWP2, WWTR1, XPA, XPR1, XRCC4, YAP1, YIF1A, YIPF2, YPEL2, YPEL5, ZBED5, ZBED8, ZBTB10, ZBTB16, ZBTB21, ZBTB22, ZBTB38, ZBTB4, ZBTB40, ZBTB47, ZC3H7A, ZCCHC10, ZCCHC14, ZCCHC2, ZEB1, ZFAND1, ZFAND2B, ZFAND3, ZFC3H1, ZFHX3, ZFP36, ZFP36L2, ZFPL1, ZFTA, ZFYVE21, ZHX2, ZHX3, ZMAT3, ZMPSTE24, ZNF148, ZNF333, ZNF362, ZNF384, ZNF385D, ZNF395, ZNF438, ZNF442, ZNF503, ZNF512, ZNF532, ZNF561, ZNF575, ZNF580, ZNF592, ZNF618, ZNF639, ZNF699, ZNF70, ZNF703, ZNF704, ZNF827, ZNF846, ZNFX1, ZNHIT6, ZNRD2, ZNRF3, ZRANB2, ZYX
Column: 41467_2020_20087_MOESM11_ESM.xlsx-Supplementary_Data_8B-FinucaneSEG_Artery_Aorta
Caption: S-LDSC. We determined that the non-coding annotations retained the bulk of the overall signals (**8**)  Supplementary Dataset 8

Paper: PMC7721881 (part 14 of 81)
